Paper: PMC10289031
Source: Rummagene, which extracts columns of genes from supplementary tables. Genes are given as human symbols even where the study used another organism, and not in the table's order.

Column: fcvm-10-1157467.pdf-3-Unnamed_0; Table1.xlsx-ST7-ST7_MR_results_of_the_causal_relationship_between_antihypertensive_drugs_and_erectile_dysfunction
Genes (7): ACE, ADRB1, CACNA1C, CACNA1D, CACNB2, CACNB3, SLC12A3

Column: fcvm-10-1157467.pdf-4-All
Genes (5): CACNA1C, CACNA1D, CACNB2, CACNB3, SLC12A3

Column: Table1.xlsx-Contents-Sheet
Genes (8): CD82, CRYBG1, DENND2B, KLF6, MMP11, SDCBP, ST13, ST7
